Paper: PMC12516992
Source: Rummagene, which extracts columns of genes from supplementary tables. Genes are given as human symbols even where the study used another organism, and not in the table's order.

Column: jitc-13-10-s010.pdf-0-Gene
Genes (9): ASXL1, BRD4, BRIP1, EGFR, RB1, SOX9, SPTA1, STK11, TP53
